Gene lists read by software from the paper's tables and supplementary files (Rummagene). Names were converted to human gene symbols, whatever the organism studied; row order is not kept.

Genes (8): DDIT3 ATF6 ATF4 CCL2 IL6 HSPA5 GAPDH HSP90B1
Column: fphys-10-01198.nxml--Gene
Caption: with glyceraldehyde-3-phosphate dehydrogenase (GAPDH) taken as an endogenous control (primer sequences are listed in **Table 1**)  Gene primer sequencesCHOPXBP-1SGRP78GRP94ATF6ATF4eIF2αIL-1βIL-6MCP-1MIP-1αGAPDH

Paper: PMC6761248
